Source: Rummagene, which extracts columns of genes from supplementary tables. Genes are given as human symbols even where the study used another organism, and not in the table's order.

Genes (9): ENAH TRPM8 MYEF2 UIMC1 GALK2 KCNQ1 PLEKHA1 MAPK8IP3 CEP192
Column: 41380_2023_Article_2219.nxml-Table_3-Gene

Paper: PMC10827661
